Paper: PMC6168077
Gene lists read by software from the paper's tables and supplementary files (Rummagene). Names were converted to human gene symbols, whatever the organism studied; row order is not kept.

Column: v1.xml-Table_2-Gene
Genes (24): GJA5, SH3PXD2B, IDUA, NTF3, MEGF8, HEY2, SOX9, TLL1, ARSB, CXCR4, EFNA1, NF1, CCN1, DNAH11, ADAM19, EFNB2, BMPR1A, PDLIM7, NFATC1, EHMT1, ADAM17, NTRK3, RXRA, SMAD6
